Paper: PMC13715924
Source: Rummagene, which extracts columns of genes from supplementary tables. Genes are given as human symbols even where the study used another organism, and not in the table's order.

Column: ADVS-9999-e78456-s001.xlsx-Table_S9-Table_S9_Differential_analysis_of_XChrom_predicted_TF_activity; ADVS-9999-e78456-s001.xlsx-Table_S9-Unnamed_10; ADVS-9999-e78456-s001.xlsx-Table_S9-Unnamed_20
Genes (691): ALX1, ALX3, ALX4, AR, ARID3A, ARID3B, ARID5A, ARID5B, ARNT, ARNT2, ARX, ASCL1, ASCL2, ATF1, ATF2, ATF3, ATF4, ATF6, ATF6B, ATF7, ATOH1, ATOH7, BACH1, BACH2, BARHL1, BARHL2, BARX1, BARX2, BATF, BATF3, BBX, BCL11A, BCL11B, BCL6, BCL6B, BHLHA15, BHLHE22, BHLHE23, BHLHE40, BHLHE41, BMAL1, BSX, CDC5L, CDX1, CDX2, CDX4, CEBPA, CEBPB, CEBPD, CEBPE, CEBPG, CENPB, CIC, CLOCK, CPEB1, CREB1, CREB3, CREB3L1, CREB3L2, CREB3L4, CREB5, CREM, CRX, CTCF, CTCFL, CUX1, CUX2, CXXC1, DBP, DBX2, DLX1, DLX2, DLX3, DLX4, DLX5, DLX6, DMBX1, DMRT1, DMRT2, DMRT3, DMRTA2, DMRTC2, DNMT1, DPRX, DRGX, DUX4, DUXA, E2F1, E2F2, E2F3, E2F4, E2F5, E2F6, E2F7, E2F8, EBF1, EGR1, EGR2, EGR3, EGR4, EHF, ELF1, ELF2, ELF3, ELF4, ELF5, ELK1, ELK3, ELK4, EMX1, EMX2, EN1, EN2, EOMES, ERF, ERG, ESR1, ESR2, ESRRA, ESRRB, ESRRG, ESX1, ETS1, ETS2, ETV1, ETV2, ETV3, ETV4, ETV5, ETV6, ETV7, EVX1, EVX2, FERD3L, FEV, FEZF1, FLI1, FOS, FOSB, FOSL1, FOSL2, FOXA1, FOXA2, FOXA3, FOXB1, FOXB2, FOXC1, FOXC2, FOXD1, FOXD2, FOXD3, FOXE1, FOXF2, FOXG1, FOXH1, FOXI1, FOXJ1, FOXJ2, FOXJ3, FOXK1, FOXK2, FOXL1, FOXL2, FOXM1, FOXN2, FOXN3, FOXO1, FOXO3, FOXO4, FOXO6, FOXP1, FOXP2, FOXP3, FOXQ1, FOXS1, GABPA, GATA1, GATA2, GATA3, GATA4, GATA5, GATA6, GBX1, GBX2, GCM1, GCM2, GFI1, GFI1B, GLI1, GLI2, GLI3, GLIS1, GLIS2, GLIS3, GMEB1, GMEB2, GRHL1, GSC, GSC2, GSX1, GSX2, HAND2, HBP1, HDX, HES1, HES2, HES4, HES5, HES7, HESX1, HEY1, HEY2, HEYL, HHEX, HIC1, HIC2, HIF1A, HINFP, HLF, HLX, HMBOX1, HMG20B, HMGA2, HMX1, HMX2, HMX3, HNF1A, HNF1B, HNF4A, HNF4G, HOMEZ, HOXA1, HOXA11, HOXA13, HOXA2, HOXA3, HOXA4, HOXA5, HOXA6, HOXA7, HOXA9, HOXB1, HOXB13, HOXB2, HOXB3, HOXB4, HOXB5, HOXB6, HOXB7, HOXB8, HOXB9, HOXC10, HOXC11, HOXC12, HOXC13, HOXC5, HOXC6, HOXC8, HOXC9, HOXD1, HOXD10, HOXD11, HOXD12, HOXD13, HOXD3, HOXD4, HOXD8, HOXD9, HSF1, HSF2, HSF4, HSFY1, HSFY2, INSM1, IRF1, IRF2, IRF3, IRF4, IRF5, IRF6, IRF7, IRF8, IRF9, IRX1, IRX2, IRX3, IRX4, IRX5, IRX6, ISL1, ISL2, ISX, JDP2, JUN, JUNB, JUND, KDM2B, KLF1, KLF10, KLF11, KLF12, KLF13, KLF14, KLF15, KLF16, KLF2, KLF3, KLF4, KLF5, KLF6, KLF7, KLF8, KLF9, LBX1, LBX2, LCOR, LEF1, LHX1, LHX2, LHX3, LHX4, LHX5, LHX6, LHX8, LHX9, LIN54, LMX1A, LMX1B, MAF, MAFA, MAFB, MAFF, MAFG, MAFK, MAX, MAZ, MECOM, MECP2, MEF2A, MEF2B, MEF2C, MEF2D, MEIS1, MEIS2, MEIS3, MEOX1, MEOX2, MESP1, MESP2, MGA, MITF, MIXL1, MLX, MLXIP, MLXIPL, MNT, MNX1, MSC, MSX1, MSX2, MTF1, MXI1, MYB, MYBL1, MYBL2, MYC, MYCN, MYF5, MYF6, MYOD1, MYOG, MYPOP, MZF1, NAIF1, NANOG, NEUROD1, NEUROD2, NEUROG1, NEUROG2, NEUROG3, NFAT5, NFATC1, NFATC2, NFATC3, NFATC4, NFE2, NFE2L1, NFE2L2, NFIA, NFIB, NFIC, NFIL3, NFIX, NFKB1, NFKB2, NFYA, NFYB, NHLH1, NHLH2, NOBOX, NOTO, NPAS2, NR1D1, NR1D2, NR1H4, NR1I2, NR1I3, NR2C1, NR2C2, NR2E1, NR2E3, NR2F1, NR2F2, NR2F6, NR3C1, NR3C2, NR4A1, NR4A2, NR4A3, NR5A1, NR5A2, NR6A1, NRF1, NRL, OLIG1, OLIG2, OLIG3, ONECUT1, ONECUT2, ONECUT3, OSR1, OSR2, OTP, OTX1, OTX2, OVOL1, PATZ1, PAX1, PAX2, PAX3, PAX4, PAX5, PAX6, PAX7, PAX8, PAX9, PBX1, PBX2, PBX3, PBX4, PDX1, PGR, PHOX2A, PHOX2B, PITX1, PITX2, PITX3, PKNOX1, PKNOX2, PLAG1, PLAGL1, POU1F1, POU2F1, POU2F2, POU2F3, POU3F1, POU3F2, POU3F3, POU3F4, POU4F1, POU4F2, POU4F3, POU5F1, POU5F1B, POU6F1, POU6F2, PPARD, PPARG, PRDM1, PRDM4, PROP1, PROX1, PRRX1, PRRX2, PTF1A, RARA, RARB, RARG, RAX, RAX2, RBPJ, REL, RELA, RELB, REST, RFX1, RFX2, RFX3, RFX4, RFX5, RFX6, RFX7, RFX8, RHOXF1, RORA, RORB, RORC, RREB1, RUNX1, RUNX2, RUNX3, RXRA, RXRB, RXRG, SCRT1, SCRT2, SHOX, SHOX2, SIX1, SIX2, SIX3, SIX4, SIX5, SIX6, SMAD3, SMAD4, SMAD5, SMAD9, SNAI1, SNAI2, SNAI3, SOHLH2, SOX1, SOX10, SOX11, SOX12, SOX13, SOX14, SOX15, SOX17, SOX18, SOX2, SOX21, SOX3, SOX30, SOX4, SOX5, SOX6, SOX7, SOX8, SOX9, SP1, SP2, SP3, SP4, SP5, SP7, SP8, SP9, SPDEF, SPI1, SPIB, SPIC, SREBF1, SREBF2, SRF, SRY, STAT1, STAT2, STAT3, STAT4, STAT6, TBP, TBR1, TBX1, TBX10, TBX15, TBX18, TBX19, TBX2, TBX20, TBX21, TBX3, TBX4, TBX5, TBXT, TCF12, TCF21, TCF3, TCF4, TCF7, TCF7L1, TCF7L2, TCFL5, TEAD1, TEAD3, TEAD4, TEF, TERF2, TET1, TF, TFAP2A, TFAP2B, TFAP2C, TFAP2D, TFAP2E, TFAP4, TFCP2, TFCP2L1, TFDP1, TFE3, TFEB, TFEC, TGIF1, TGIF2, TGIF2LX, TGIF2LY, THAP1, THRA, THRB, TLX2, TLX3, TP53, TP63, TP73, TWIST1, TWIST2, UBP1, UNCX, USF1, USF2, VAX1, VAX2, VDR, VENTX, VSX1, VSX2, WT1, XBP1, YBX1, YY1, YY2, ZBED1, ZBTB1, ZBTB12, ZBTB3, ZBTB33, ZBTB42, ZBTB49, ZBTB6, ZBTB7A, ZBTB7B, ZBTB7C, ZEB1, ZFHX2, ZFHX3, ZFP42, ZFX, ZHX1, ZIC1, ZIC2, ZIC3, ZIC4, ZIC5, ZKSCAN1, ZKSCAN3, ZNF143, ZNF202, ZNF232, ZNF263, ZNF274, ZNF281, ZNF282, ZNF32, ZNF333, ZNF35, ZNF350, ZNF354C, ZNF384, ZNF410, ZNF524, ZNF652, ZNF691, ZNF713, ZNF740, ZNF75A, ZNF75D, ZNF76, ZNF784, ZSCAN16, ZSCAN4

Column: ADVS-9999-e78456-s001.xlsx-Table_S10-Table_S10_Transcription_factor_motif_enrichment_analysis_of_C1_and_C4_subclusters
Genes (692): ALX1, ALX3, ALX4, AR, ARID3A, ARID3B, ARID5A, ARID5B, ARNT, ARNT2, ARX, ASCL1, ASCL2, ATF1, ATF2, ATF3, ATF4, ATF6, ATF6B, ATF7, ATOH1, ATOH7, BACH1, BACH2, BARHL1, BARHL2, BARX1, BARX2, BATF, BATF3, BBX, BCL11A, BCL11B, BCL6, BCL6B, BHLHA15, BHLHE22, BHLHE23, BHLHE40, BHLHE41, BMAL1, BSX, CDC5L, CDX1, CDX2, CDX4, CEBPA, CEBPB, CEBPD, CEBPE, CEBPG, CENPB, CIC, CLOCK, CPEB1, CREB1, CREB3, CREB3L1, CREB3L2, CREB3L4, CREB5, CREM, CRX, CTCF, CTCFL, CUX1, CUX2, CXXC1, DBP, DBX2, DLX1, DLX2, DLX3, DLX4, DLX5, DLX6, DMBX1, DMRT1, DMRT2, DMRT3, DMRTA2, DMRTC2, DNMT1, DPRX, DRGX, DUX4, DUXA, E2F1, E2F2, E2F3, E2F4, E2F5, E2F6, E2F7, E2F8, EBF1, EGR1, EGR2, EGR3, EGR4, EHF, ELF1, ELF2, ELF3, ELF4, ELF5, ELK1, ELK3, ELK4, EMX1, EMX2, EN1, EN2, EOMES, ERF, ERG, ESR1, ESR2, ESRRA, ESRRB, ESRRG, ESX1, ETS1, ETS2, ETV1, ETV2, ETV3, ETV4, ETV5, ETV6, ETV7, EVX1, EVX2, FERD3L, FEV, FEZF1, FIGLA, FLI1, FOS, FOSB, FOSL1, FOSL2, FOXA1, FOXA2, FOXA3, FOXB1, FOXB2, FOXC1, FOXC2, FOXD1, FOXD2, FOXD3, FOXE1, FOXF2, FOXG1, FOXH1, FOXI1, FOXJ1, FOXJ2, FOXJ3, FOXK1, FOXK2, FOXL1, FOXL2, FOXM1, FOXN2, FOXN3, FOXO1, FOXO3, FOXO4, FOXO6, FOXP1, FOXP2, FOXP3, FOXQ1, FOXS1, GABPA, GATA1, GATA2, GATA3, GATA4, GATA5, GATA6, GBX1, GBX2, GCM1, GCM2, GFI1, GFI1B, GLI1, GLI2, GLI3, GLIS1, GLIS2, GLIS3, GMEB1, GMEB2, GRHL1, GSC, GSC2, GSX1, GSX2, HAND2, HBP1, HDX, HES1, HES2, HES4, HES5, HES7, HESX1, HEY1, HEY2, HEYL, HHEX, HIC1, HIC2, HIF1A, HINFP, HLF, HLX, HMBOX1, HMG20B, HMGA2, HMX1, HMX2, HMX3, HNF1A, HNF1B, HNF4A, HNF4G, HOMEZ, HOXA1, HOXA11, HOXA13, HOXA2, HOXA3, HOXA4, HOXA5, HOXA6, HOXA7, HOXA9, HOXB1, HOXB13, HOXB2, HOXB3, HOXB4, HOXB5, HOXB6, HOXB7, HOXB8, HOXB9, HOXC10, HOXC11, HOXC12, HOXC13, HOXC5, HOXC6, HOXC8, HOXC9, HOXD1, HOXD10, HOXD11, HOXD12, HOXD13, HOXD3, HOXD4, HOXD8, HOXD9, HSF1, HSF2, HSF4, HSFY1, HSFY2, INSM1, IRF1, IRF2, IRF3, IRF4, IRF5, IRF6, IRF7, IRF8, IRF9, IRX1, IRX2, IRX3, IRX4, IRX5, IRX6, ISL1, ISL2, ISX, JDP2, JUN, JUNB, JUND, KDM2B, KLF1, KLF10, KLF11, KLF12, KLF13, KLF14, KLF15, KLF16, KLF2, KLF3, KLF4, KLF5, KLF6, KLF7, KLF8, KLF9, LBX1, LBX2, LCOR, LEF1, LHX1, LHX2, LHX3, LHX4, LHX5, LHX6, LHX8, LHX9, LIN54, LMX1A, LMX1B, MAF, MAFA, MAFB, MAFF, MAFG, MAFK, MAX, MAZ, MECOM, MECP2, MEF2A, MEF2B, MEF2C, MEF2D, MEIS1, MEIS2, MEIS3, MEOX1, MEOX2, MESP1, MESP2, MGA, MITF, MIXL1, MLX, MLXIP, MLXIPL, MNT, MNX1, MSC, MSX1, MSX2, MTF1, MXI1, MYB, MYBL1, MYBL2, MYC, MYCN, MYF5, MYF6, MYOD1, MYOG, MYPOP, MZF1, NAIF1, NANOG, NEUROD1, NEUROD2, NEUROG1, NEUROG2, NEUROG3, NFAT5, NFATC1, NFATC2, NFATC3, NFATC4, NFE2, NFE2L1, NFE2L2, NFIA, NFIB, NFIC, NFIL3, NFIX, NFKB1, NFKB2, NFYA, NFYB, NHLH1, NHLH2, NOBOX, NOTO, NPAS2, NR1D1, NR1D2, NR1H4, NR1I2, NR1I3, NR2C1, NR2C2, NR2E1, NR2E3, NR2F1, NR2F2, NR2F6, NR3C1, NR3C2, NR4A1, NR4A2, NR4A3, NR5A1, NR5A2, NR6A1, NRF1, NRL, OLIG1, OLIG2, OLIG3, ONECUT1, ONECUT2, ONECUT3, OSR1, OSR2, OTP, OTX1, OTX2, OVOL1, PATZ1, PAX1, PAX2, PAX3, PAX4, PAX5, PAX6, PAX7, PAX8, PAX9, PBX1, PBX2, PBX3, PBX4, PDX1, PGR, PHOX2A, PHOX2B, PITX1, PITX2, PITX3, PKNOX1, PKNOX2, PLAG1, PLAGL1, POU1F1, POU2F1, POU2F2, POU2F3, POU3F1, POU3F2, POU3F3, POU3F4, POU4F1, POU4F2, POU4F3, POU5F1, POU5F1B, POU6F1, POU6F2, PPARD, PPARG, PRDM1, PRDM4, PROP1, PROX1, PRRX1, PRRX2, PTF1A, RARA, RARB, RARG, RAX, RAX2, RBPJ, REL, RELA, RELB, REST, RFX1, RFX2, RFX3, RFX4, RFX5, RFX6, RFX7, RFX8, RHOXF1, RORA, RORB, RORC, RREB1, RUNX1, RUNX2, RUNX3, RXRA, RXRB, RXRG, SCRT1, SCRT2, SHOX, SHOX2, SIX1, SIX2, SIX3, SIX4, SIX5, SIX6, SMAD3, SMAD4, SMAD5, SMAD9, SNAI1, SNAI2, SNAI3, SOHLH2, SOX1, SOX10, SOX11, SOX12, SOX13, SOX14, SOX15, SOX17, SOX18, SOX2, SOX21, SOX3, SOX30, SOX4, SOX5, SOX6, SOX7, SOX8, SOX9, SP1, SP2, SP3, SP4, SP5, SP7, SP8, SP9, SPDEF, SPI1, SPIB, SPIC, SREBF1, SREBF2, SRF, SRY, STAT1, STAT2, STAT3, STAT4, STAT6, TBP, TBR1, TBX1, TBX10, TBX15, TBX18, TBX19, TBX2, TBX20, TBX21, TBX3, TBX4, TBX5, TBXT, TCF12, TCF21, TCF3, TCF4, TCF7, TCF7L1, TCF7L2, TCFL5, TEAD1, TEAD3, TEAD4, TEF, TERF2, TET1, TF, TFAP2A, TFAP2B, TFAP2C, TFAP2D, TFAP2E, TFAP4, TFCP2, TFCP2L1, TFDP1, TFE3, TFEB, TFEC, TGIF1, TGIF2, TGIF2LX, TGIF2LY, THAP1, THRA, THRB, TLX2, TLX3, TP53, TP63, TP73, TWIST1, TWIST2, UBP1, UNCX, USF1, USF2, VAX1, VAX2, VDR, VENTX, VSX1, VSX2, WT1, XBP1, YBX1, YY1, YY2, ZBED1, ZBTB1, ZBTB12, ZBTB3, ZBTB33, ZBTB42, ZBTB49, ZBTB6, ZBTB7A, ZBTB7B, ZBTB7C, ZEB1, ZFHX2, ZFHX3, ZFP42, ZFX, ZHX1, ZIC1, ZIC2, ZIC3, ZIC4, ZIC5, ZKSCAN1, ZKSCAN3, ZNF143, ZNF202, ZNF232, ZNF263, ZNF274, ZNF281, ZNF282, ZNF32, ZNF333, ZNF35, ZNF350, ZNF354C, ZNF384, ZNF410, ZNF524, ZNF652, ZNF691, ZNF713, ZNF740, ZNF75A, ZNF75D, ZNF76, ZNF784, ZSCAN16, ZSCAN4
